Paper: PMC6579821
Source: Rummagene, which extracts columns of genes from supplementary tables. Genes are given as human symbols even where the study used another organism, and not in the table's order.

Column: fneur-10-00578.nxml--ALS_genes_predicted_by_DIANA-T-CDS
Caption: threshold selected for our analysis. Those nine most frequently reported (≥6) are shown in **Table 1A**  The ALS genes predicted by DIANA-microT-CDS v5.0 to be targets of (A) the nine most frequently reported miRNAs from the studies, (B) nine deregulated miRNAs randomly selected from all ALS studies, and (C) nine randomly selected miRNAs not reported to be deregulated in the ALS studiesMATR3NEFHSQSTM1SIGMAR1FIG4TUBA4AVAPB
Genes (10): ARHGEF28, TBK1, ERBB4, TUBA4A, DCTN1, TARDBP, ATXN2, CHMP2B, C9orf72, DAO

Column: fneur-10-00578.nxml--Unnamed_5
Genes (7): MATR3, CRYM, DCTN1, VAPB, SIGMAR1, UBQLN2, ERBB4

Column: fneur-10-00578.nxml--Unnamed_6
Genes (7): SIGMAR1, NEFH, SQSTM1, MATR3, TUBA4A, FIG4, VAPB
